Gene lists read by software from the paper's tables and supplementary files (Rummagene). Names were converted to human gene symbols, whatever the organism studied; row order is not kept.

Genes (191): AARS1, ABCE1, ABLIM3, ACACA, ACADM, ACTN4, ACTR3, ADAR, AHCY, AHSA1, AKR1B1, AKR1C2, ANP32B, ANP32E, AP1M1, AP2M1, AP2S1, ARF4, ARL6IP5, ASNS, ASPH, ATAD3A, ATIC, ATP1A1, ATP2A2, BCL2L1, BLMH, BOP1, BRIX1, BUB3, CAD, CANX, CAV1, CCT2, CCT3, CCT4, CCT8, COLGALT1, COPB1, COPB2, CSNK2A1, CSNK2B, CYB5R3, CYFIP1, DAD1, DDOST, DEGS1, DHCR24, DKC1, DNMT1, DPYSL2, DYNC1H1, EEF1G, EIF3B, EIF3D, EIF3E, ELOVL5, ESYT1, FADS1, FAM120A, FAR1, FBL, FDFT1, FDPS, FLNA, FLNB, GALNT2, GBE1, GDI1, GNL3, H2AC1, H2AC6, H2BC14, HACD3, HEATR1, HMGCS1, HNRNPF, HNRNPUL1, HNRNPUL2, HSP90AA1, HSPA1A, HSPA8, HSPB1, IDI1, ILF3, IPO5, JMJD6, KPRP, KRAS, LBR, LRRC59, LSS, LYAR, MAT2A, MDH1, MED23, MIF, MKI67, MOGS, MPC2, MSN, MT-CYB, MT-ND4, MTA2, MTDH, MTREX, MVP, NAA15, NAP1L1, NDUFS2, NIPSNAP1, NOP2, NPEPPS, NSDHL, OAT, OGDH, PA2G4, PARL, PARP1, PDHB, PDIA6, PFKP, PFN1, PGAM1, PGK1, PHB1, PITRM1, PNP, POP1, PPIA, PPP1CA, PPP2CA, PPP2R1A, PPP2R5D, PPP5C, PRPF8, PSMA2, PSMB5, PSMC2, PSMD1, PSMD2, PSMD3, PTDSS1, PTGES3, PXMP2, RARS1, RER1, RNPEP, RPL12, RPN1, RPN2, RPS25, RRM1, RRS1, RTCB, SEC23B, SF3B2, SF3B3, SLC16A3, SLC25A11, SLC75A1, SNRPD3, SOAT1, SQLE, SQOR, SRP14, SRP68, SRSF10, SRSF7, SSR3, STT3A, TARS1, TM9SF2, TM9SF4, TMEM205, TRAP1, TRMT10C, TUBA1C, TUBA4A, U2AF1, UBA1, UBAC2, UQCRC1, VIM, VPS35, VRK1, XRCC6, XRN2, YIF1A, YWHAG, YWHAH
Column: 41467_2017_1079_MOESM5_ESM.xlsx-Feuil2-Supplementary_Table_2_list_of_the_proteins_identified_by_mass_spectrometry_after_IP-BCL-XL_in_KRASV12-transformed_cells_only
Caption: BCL-**2**  Supplementary Data 2

Paper: PMC5654832
